Paper: PMC7304221
Source: Rummagene, which extracts columns of genes from supplementary tables. Genes are given as human symbols even where the study used another organism, and not in the table's order.

Column: 12894_2020_Article_627.nxml--Gene; 12894_2020_Article_627.nxml--Expressions_of_proteins; 12894_2020_627_MOESM1_ESM.docx-0-Protein_target
Caption: AR and AKR1C**3**  Expression of target proteins in the epithelial cells of the prostate tissuePrimary PCa(n = 7)≤ 12 months (n = 4)nARAKR1C3SRD5A1SRD5A2SRD5A3
Genes (5): AKR1C3, AR, SRD5A1, SRD5A2, SRD5A3
